Paper: PMC4824011
Gene lists read by software from the paper's tables and supplementary files (Rummagene). Names were converted to human gene symbols, whatever the organism studied; row order is not kept.

Column: evw032.nxml--Genes
Caption: PSGs (PLA2G15, HNF4ALPHA, STAR, and APOV1) with lipid transport and fatty acid metabolic process (**table 1**)  GO Annotations of PSGs in Highland Chicken PopulationsGAS2L3ANO4PLA2G15HNF4ALPHAAPOV1STARNFATC3ADAFGFR1MEOX2CTGFDRD3ADAM9AIREMYO1FZAP70DDX60CCL19SATB1CD47VCPASH2LFANCG
Genes (21): VCP, FGFR1, CCN2, AIRE, FANCG, GAS2L3, SATB1, MYO1F, MEOX2, ANO4, ADAM9, DRD3, NFATC3, ADA, ZAP70, STAR, ASH2L, CD47, CCL19, DDX60, PLA2G15
